Source: Rummagene, which extracts columns of genes from supplementary tables. Genes are given as human symbols even where the study used another organism, and not in the table's order.

Genes (6): TNF TLR4 TRPM7 GAPDH MYD88 IL6
Column: Table_1.DOCX-0-Genes
Caption: Primers used for real-time PCR  Click here for additional data file

Paper: PMC6902094
